Paper: PMC2673566
Gene lists read by software from the paper's tables and supplementary files (Rummagene). Names were converted to human gene symbols, whatever the organism studied; row order is not kept.

Column: v1.xml-Table_2-Genes
Genes (9): ARHGAP35, CCR10, CXCL10, FADD, IL11, LTA, MAP2K7, MAPK10, XCL1
